Source: Rummagene, which extracts columns of genes from supplementary tables. Genes are given as human symbols even where the study used another organism, and not in the table's order.

Genes (279): SLC5A8 CDKN2D BAP1 DNMT3A LRP5 FOXL2 ERCC3 EPHA6 ATRX THRAP3 ERG SYK ARID4A TSHR CDKN2A PER1 GSTP1 EPHA5 CARS1 SPEN CDKN2B CDK12 RAB40AL OPTN BRIP1 ARID1B TP63 SOCS1 VDR RUNX1 CDKN2C GAS7 NDRG1 CDKN1C RASSF5 TTL VHL FAT1 FANCG BRCA2 MSH2 CLTCL1 BRCA1 PYCARD YWHAE CDX2 KEAP1 LMNA PRLR CDH11 PREX2 BMP2 CREB3L1 HNF1A IKZF1 KDM5C ESR1 ZRSR2 CDC73 EMP3 SFRP1 GSTM1 XPC SARDH NUMA1 RBBP8 EXT1 HIC1 SDHAF2 CHN1 ZMYM2 CLDN3 PGR PMS1 WRN SMAD3 AMER1 CHD6 BARD1 RUNX1T1 IGFBP3 GPC3 PBRM1 SMAD4 CCNB1IP1 FOXO4 AXIN2 RAP1GDS1 XPA ARHGEF12 FANCA TLX3 THBS1 FANCI DDX53 FBXO11 GATA3 MTUS2 RAD51C HECW1 FOXO3 FLCN PAX5 TSC2 GATA4 RBP1 CLDN4 CDH13 RPTOR CIC KMT2D MRE11 WIF1 CDKN1A TFAP2A MLH1 CREBBP ARHGAP26 RRM1 DAPK1 PTGS2 STK11 TENT5C SUFU PTCH1 PTPRD PRDM16 CTNNB1 FOXO1 ERCC2 ATR TP53 SNCG CHD5 RAD51D FANCM SPECC1 SFRP2 MLLT11 TP73 TSC1 TUBB3 RASSF1 CHFR ZBTB16 PALB2 CDK2AP2 RMI2 MNX1 FUS GATA2 RNASEL TGFBR2 NTRK3 CTCFL SETD2 MSH6 NF1 TMEFF2 FANCD2 DKK1 TOP2A AIP SMAD2 TRIM33 RABEP1 BCL7A FANCB KMT2C MGMT FHL1 CDH1 KDSR KNL1 NCKIPSD ERCC1 ATM CASP8 PTEN BMP7 EXT2 DDB2 ERCC5 PTPN6 ASXL1 ELAC2 SDHD SFPQ RBM15 EPHB6 EP300 PML LTBP2 CHEK1 TFG ZNF331 ZNF668 HERPUD1 PRDM2 SLX4 CHEK2 PRDM1 FANCC DDIT3 CNBP KL PDCD1LG2 KDM6A MUTYH GATA5 SBDS CIITA HAND2 ID4 PRKAR1A AR RB1 BLID TIMP3 CDKN1B BMP3 SDHB GATA1 COX6C RUNX3 TNFAIP3 FBXW7 ALDH2 KLF6 EBF1 PHF6 SRGAP3 HOXA11 IL21R TMEM127 FANCL HOXA10 CCDC6 ERCC4 CEBPA BMPR1A MLF1 DICER1 RAD51B PMS2 FANCF SMARCA4 NFKB2 CYLD ARID1A FHIT SFRP5 BMP4 FAS PRKDC RANBP17 MC1R RHOH MAL SDHC TCEA1 BLM GMPS SMARCB1 ARID2 SOCS3 FANCE NF2 APC CD2 MEN1 FH EIF4A2 BUB1B NBN PLAG1 TET1 HOXA9 BTG1
Column: pone.0225357.s002.docx-0-Gene_Name
Caption: the CGPv2/3-panels [41], Roche’s Comprehensive Cancer Design as well as a manual literature search (**S1 Table**)  In-house pan-cancer panel of 283 tumor suppressor genes.Panel generated based on CGPv2/3-panels [41], Roche’s Comprehensive Cancer Design along with manual literature search, to filter target genes of interest.(DOCX)  Click here for additional data file

Paper: PMC7162276
